Source: Rummagene, which extracts columns of genes from supplementary tables. Genes are given as human symbols even where the study used another organism, and not in the table's order.

Genes (5): GNB4, ITGA4, GNG2, TNFRSF11B, IFNAR1
Column: mmc2.xlsx-Figure_7H-target; mmc3.xlsx-Figure_7I-target

Paper: PMC11283062
